Source: Rummagene, which extracts columns of genes from supplementary tables. Genes are given as human symbols even where the study used another organism, and not in the table's order.

Genes (5): GRHL2 MYO15A TECTA TRIOBP WFS1
Column: 1471-2350-14-72-S2.docx-0-Gene
Caption: the numbers of remaining variants were five and three, respectively (Table 1, Additional file **2**)  Additional file 2: Table S1Candidate variants identified in this study. Table S2. Nonsynonymous mutations considered to be noncausative variations in 16 hearing-loss patients and 30 Korean exomes from another study  Click here for file

Paper: PMC3727941
